Paper: PMC6451630
Source: Rummagene, which extracts columns of genes from supplementary tables. Genes are given as human symbols even where the study used another organism, and not in the table's order.

Column: NIHMS81831-supplement-Supplementary_Table_4.xlsx-Figure_4-Unnamed_0; NIHMS81831-supplement-Supplementary_Table_4.xlsx-Figure_4-Unnamed_1
Caption: Supplementary Fig. 1a-b, 1e-f,1h-i, 2, 3e-h, 5a-c, 5f-i, 6a-f, 6i-n have been provided as **Supplementary Table 4**
Genes (28): ADAR, CXCL10, DHX58, GBP2, GBP3, GBP4, IFI16, IFI35, IFIH1, IFIT1, IFIT2, IFIT3, IFITM3, IRF1, IRF7, IRF9, ISG15, MX2, OAS1, PSMB8, RSAD2, SOCS1, STAT1, STAT2, TAP1, TREX1, XAF1, ZBP1

Column: NIHMS81831-supplement-Supplementary_Table_3.xlsx-Sheet1-Unnamed_1
Caption: in neutrophils isolated from cisplatin/anti-CSF-1R-treated tumors versus cisplatin/control antibody-treated tumors (Supplementary Fig. 4c,d and **Supplementary Table 3**)
Genes (26): ADAR, CXCL10, DHX58, GBP2, GBP4, IFI35, IFIH1, IFIT1, IFIT2, IFIT3, IFITM3, IRF1, IRF7, IRF9, ISG15, MX2, NLRC5, PSMB8, RSAD2, SOCS1, STAT1, STAT2, TAP1, TREX1, XAF1, ZBP1
